Gene lists read by software from the paper's tables and supplementary files (Rummagene). Names were converted to human gene symbols, whatever the organism studied; row order is not kept.

Genes (6): CDK4, CTNNB1, DDIT3, GNAS, MDM2, SS18
Column: 41598_2022_Article_5752.nxml--Gene_product
Caption: 61 cases in which molecular pathology was performed, the correct diagnosis was achieved in 5**4**  Overview of genes targeted by molecular diagnostics in this studyMDM2CDK4DDIT3SS18EWSR family membersGNASCTNNB1RNA fusion pannelOthers*

Paper: PMC8813997
